Paper: PMC8261504 (part 181 of 183)
Source: Rummagene, which extracts columns of genes from supplementary tables. Genes are given as human symbols even where the study used another organism, and not in the table's order.

Column: ADVS-8-2101458-s006.xlsx-S_Table_8_1_TCGA-Unnamed_1482
Caption: Supporting Table 8.1  Click here for additional data file
Genes (6): ARHGAP45, CSNK1D, GDF9, HSPD1, OR2B2, THSD7A

Column: ADVS-8-2101458-s006.xlsx-S_Table_8_1_TCGA-Unnamed_1483
Caption: Supporting Table 8.1  Click here for additional data file
Genes (7): FAM221A, FERD3L, ITPRID2, NR2C2AP, POLR2G, PRIM2, ZKSCAN4

Column: ADVS-8-2101458-s006.xlsx-S_Table_8_1_TCGA-Unnamed_1484
Caption: Supporting Table 8.1  Click here for additional data file
Genes (6): CAMLG, DAZAP2, RNF6, TIMP3, TMEM196, ZSCAN31

Column: ADVS-8-2101458-s006.xlsx-S_Table_8_1_TCGA-Unnamed_1485
Caption: Supporting Table 8.1  Click here for additional data file
Genes (7): AGO2, GAPDHS, OR11A1, ROCK2, SMOX, SP8, SYTL5

Column: ADVS-8-2101458-s006.xlsx-S_Table_8_1_TCGA-Unnamed_1486
Caption: Supporting Table 8.1  Click here for additional data file
Genes (6): ANXA1, CHL1, IL6, LMBRD1, POU2AF1, PPP1R18

Column: ADVS-8-2101458-s006.xlsx-S_Table_8_1_TCGA-Unnamed_1487
Caption: Supporting Table 8.1  Click here for additional data file
Genes (7): FLOT1, GPSM3, HOXA10, OR2F1, POLR3G, TRIM28, VILL

Column: ADVS-8-2101458-s006.xlsx-S_Table_8_1_TCGA-Unnamed_1488
Caption: Supporting Table 8.1  Click here for additional data file
Genes (7): ATG9B, LPXN, PTGDR2, RASA4, SFTA2, SGTB, SYNE1

Column: ADVS-8-2101458-s006.xlsx-S_Table_8_1_TCGA-Unnamed_1489
Caption: Supporting Table 8.1  Click here for additional data file
Genes (6): ACSL4, ANKRD46, CDSN, PBX2, PGAM2, ZNF22

Column: ADVS-8-2101458-s006.xlsx-S_Table_8_1_TCGA-Unnamed_1490
Caption: Supporting Table 8.1  Click here for additional data file
Genes (7): ATP6V1G2, CFAP161, CLDN5, FCER1G, MYL7, NEDD4, RUVBL2

Column: ADVS-8-2101458-s006.xlsx-S_Table_8_1_TCGA-Unnamed_1491
Caption: Supporting Table 8.1  Click here for additional data file
Genes (7): CAMK2B, DDAH2, ITPK1, RNF19A, TCF19, THAP12, YBX3

Column: ADVS-8-2101458-s006.xlsx-S_Table_8_1_TCGA-Unnamed_1492
Caption: Supporting Table 8.1  Click here for additional data file
Genes (6): BAZ2A, CRAMP1, HSPA1L, HTRA2, PIGU, TSPAN1

Column: ADVS-8-2101458-s006.xlsx-S_Table_8_1_TCGA-Unnamed_1493
Caption: Supporting Table 8.1  Click here for additional data file
Genes (7): CIMAP1B, DXO, EPC1, HMGCL, MAGEA4, NDUFAF4, SUN3

Column: ADVS-8-2101458-s006.xlsx-S_Table_8_1_TCGA-Unnamed_1494
Caption: Supporting Table 8.1  Click here for additional data file
Genes (6): ANAPC1, AP5S1, ATF6B, FCER2, IQCB1, PTCD2

Column: ADVS-8-2101458-s006.xlsx-S_Table_8_1_TCGA-Unnamed_1495
Caption: Supporting Table 8.1  Click here for additional data file
Genes (7): EFCAB11, GALNT4, GCSH, HLA-DOB, LRG1, MAGI2, RASL12

Column: ADVS-8-2101458-s006.xlsx-S_Table_8_1_TCGA-Unnamed_1496
Caption: Supporting Table 8.1  Click here for additional data file
Genes (6): CACNA2D1, MNAT1, PIK3CG, RPL4, SRD5A2, XBP1

Column: ADVS-8-2101458-s006.xlsx-S_Table_8_1_TCGA-Unnamed_1497
Caption: Supporting Table 8.1  Click here for additional data file
Genes (7): ABCB4, ACOX1, ATM, CXXC5, HLA-DMA, HNRNPU, TGFB1

Column: ADVS-8-2101458-s006.xlsx-S_Table_8_1_TCGA-Unnamed_1498
Caption: Supporting Table 8.1  Click here for additional data file
Genes (7): ABCB1, BAK1, CREBBP, MIEF2, MTDH, RAB14, ZZZ3

Column: ADVS-8-2101458-s006.xlsx-S_Table_8_1_TCGA-Unnamed_1499
Caption: Supporting Table 8.1  Click here for additional data file
Genes (7): BBLN, CCDC33, DRC8, SNRPB, STK38, TEX47, TXN

Column: ADVS-8-2101458-s006.xlsx-S_Table_8_1_TCGA-Unnamed_1500
Caption: Supporting Table 8.1  Click here for additional data file
Genes (7): CHI3L1, COPS7A, KCNK5, SAMD9, SNED1, SPTLC2, ZMPSTE24

Column: ADVS-8-2101458-s006.xlsx-S_Table_8_1_TCGA-Unnamed_1501
Caption: Supporting Table 8.1  Click here for additional data file
Genes (7): ADAT1, C6orf132, ETV7, KLHL3, MTERF1, PGAM5, SAMD9L

Column: ADVS-8-2101458-s006.xlsx-S_Table_8_1_TCGA-Unnamed_1502
Caption: Supporting Table 8.1  Click here for additional data file
Genes (7): ADAM10, CDKN1C, DYNLT1, MYL1, TMEM130, TRERF1, VDAC1

Column: ADVS-8-2101458-s006.xlsx-S_Table_8_1_TCGA-Unnamed_1503
Caption: Supporting Table 8.1  Click here for additional data file
Genes (6): DCPS, KPNA7, MPEG1, RPL28, TOR1A, YIPF3

Column: ADVS-8-2101458-s006.xlsx-S_Table_8_1_TCGA-Unnamed_1504
Caption: Supporting Table 8.1  Click here for additional data file
Genes (7): ATP6V1D, DEF8, EXOSC7, NXT2, OR2AE1, PLA2G7, TGFBRAP1

Column: ADVS-8-2101458-s006.xlsx-S_Table_8_1_TCGA-Unnamed_1505
Caption: Supporting Table 8.1  Click here for additional data file
Genes (7): ABLIM1, ADGRF1, CEP15, GJC3, MAPRE1, SMDT1, TMT1A

Column: ADVS-8-2101458-s006.xlsx-S_Table_8_1_TCGA-Unnamed_1506
Caption: Supporting Table 8.1  Click here for additional data file
Genes (7): COLGALT2, ELP4, PTCHD4, SPTSSA, STIM1, SULT4A1, TRAPPC14

Column: ADVS-8-2101458-s006.xlsx-S_Table_8_1_TCGA-Unnamed_1507
Caption: Supporting Table 8.1  Click here for additional data file
Genes (7): ACTL6B, ASB9, BTBD7, C11orf16, COL21A1, PLEKHF1, UBE3C

Column: ADVS-8-2101458-s006.xlsx-S_Table_8_1_TCGA-Unnamed_1508
Caption: Supporting Table 8.1  Click here for additional data file
Genes (6): ACHE, DDX18, FAM241A, PKP4, RAB23, RP2

Column: ADVS-8-2101458-s006.xlsx-S_Table_8_1_TCGA-Unnamed_1509
Caption: Supporting Table 8.1  Click here for additional data file
Genes (6): AK3, CROCC, ODC1, SKA2, TOPORS, TSPAN12

Column: ADVS-8-2101458-s006.xlsx-S_Table_8_1_TCGA-Unnamed_1510
Caption: Supporting Table 8.1  Click here for additional data file
Genes (7): AGTPBP1, GRM8, HMGN3, KRT31, LPP, PPP1R16A, TEX264

Column: ADVS-8-2101458-s006.xlsx-S_Table_8_1_TCGA-Unnamed_1511
Caption: Supporting Table 8.1  Click here for additional data file
Genes (6): ADK, CGA, DRG1, PDE6B, PLA2G15, TACC1

Column: ADVS-8-2101458-s006.xlsx-S_Table_8_1_TCGA-Unnamed_1512
Caption: Supporting Table 8.1  Click here for additional data file
Genes (7): CDC45, DLAT, H2AC18, JUND, KLF14, TRADD, USP45

Column: ADVS-8-2101458-s006.xlsx-S_Table_8_1_TCGA-Unnamed_1513
Caption: Supporting Table 8.1  Click here for additional data file
Genes (7): ADD3, BRI3, FUT2, POPDC1, RPL36A, ZC3HAV1L, ZSCAN31

Column: ADVS-8-2101458-s006.xlsx-S_Table_8_1_TCGA-Unnamed_1514
Caption: Supporting Table 8.1  Click here for additional data file
Genes (7): COX16, KEL, LIMK2, LRCH4, MAGT1, SCML4, XPOT

Column: ADVS-8-2101458-s006.xlsx-S_Table_8_1_TCGA-Unnamed_1515
Caption: Supporting Table 8.1  Click here for additional data file
Genes (7): EPHA1, METRN, NKIRAS2, OPRL1, TMBIM1, WSB1, ZBTB24

Column: ADVS-8-2101458-s006.xlsx-S_Table_8_1_TCGA-Unnamed_1516
Caption: Supporting Table 8.1  Click here for additional data file
Genes (7): AK9, ATP6V0E2, CHD1, GOLGB1, HHLA2, POLH, SEC61B

Column: ADVS-8-2101458-s006.xlsx-S_Table_8_1_TCGA-Unnamed_1517
Caption: Supporting Table 8.1  Click here for additional data file
Genes (7): ATG9B, CAPZA1, FRK, KCNT1, MTMR9, PPP2R1B, SSH3

Column: ADVS-8-2101458-s006.xlsx-S_Table_8_1_TCGA-Unnamed_1518
Caption: Supporting Table 8.1  Click here for additional data file
Genes (7): C5orf63, COMMD8, G6PD, HOXD10, TP53I13, TSPYL4, WDR86

Column: ADVS-8-2101458-s006.xlsx-S_Table_8_1_TCGA-Unnamed_1519
Caption: Supporting Table 8.1  Click here for additional data file
Genes (7): AIMP1, CHFR, CRACR2A, CRYGN, CSNK2A1, DLX4, TSPYL1

Column: ADVS-8-2101458-s006.xlsx-S_Table_8_1_TCGA-Unnamed_1520
Caption: Supporting Table 8.1  Click here for additional data file
Genes (6): ERI2, MRPL3, NUP43, ROS1, VWA5A, YTHDF1

Column: ADVS-8-2101458-s006.xlsx-S_Table_8_1_TCGA-Unnamed_1521
Caption: Supporting Table 8.1  Click here for additional data file
Genes (7): APOOL, CIMIP1, FAM184A, NEK9, RMND5A, SHH, SLC35A5

Column: ADVS-8-2101458-s006.xlsx-S_Table_8_1_TCGA-Unnamed_1522
Caption: Supporting Table 8.1  Click here for additional data file
Genes (6): GSR, MOB4, NUBP1, PIP4P1, PTPRK, TSPAN31

Column: ADVS-8-2101458-s006.xlsx-S_Table_8_1_TCGA-Unnamed_1523
Caption: Supporting Table 8.1  Click here for additional data file
Genes (6): CEP57, DEFB103B, OR2A4, PSMD6, RNF130, RRP15

Column: ADVS-8-2101458-s006.xlsx-S_Table_8_1_TCGA-Unnamed_1524
Caption: Supporting Table 8.1  Click here for additional data file
Genes (7): AIM2, ARSB, CTAGE4, DCN, EIF4A2, GATA4, KRT80

Column: ADVS-8-2101458-s006.xlsx-S_Table_8_1_TCGA-Unnamed_1525
Caption: Supporting Table 8.1  Click here for additional data file
Genes (7): ALKBH1, GORASP1, GYPB, LPL, MRRF, RAP2A, STX7

Column: ADVS-8-2101458-s006.xlsx-S_Table_8_1_TCGA-Unnamed_1526
Caption: Supporting Table 8.1  Click here for additional data file
Genes (7): MFSD11, NOP14, NPM2, PSG3, SLC19A1, TAAR2, TMEM72

Column: ADVS-8-2101458-s006.xlsx-S_Table_8_1_TCGA-Unnamed_1527
Caption: Supporting Table 8.1  Click here for additional data file
Genes (5): COX17, FGF17, VAMP1, ZBTB43, ZC3HAV1

Column: ADVS-8-2101458-s006.xlsx-S_Table_8_1_TCGA-Unnamed_1528
Caption: Supporting Table 8.1  Click here for additional data file
Genes (7): ALDH8A1, CCT8, GMPR, PDLIM2, SPRED2, TAX1BP1, TRIM16

Column: ADVS-8-2101458-s006.xlsx-S_Table_8_1_TCGA-Unnamed_1529
Caption: Supporting Table 8.1  Click here for additional data file
Genes (7): BBOF1, IFNGR1, INO80D, PTRH2, SLC25A37, USP19, YES1

Column: ADVS-8-2101458-s006.xlsx-S_Table_8_1_TCGA-Unnamed_1530
Caption: Supporting Table 8.1  Click here for additional data file
Genes (6): ADAMDEC1, KATNA1, NOSIP, NUP153, RPP40, TCTN1

Column: ADVS-8-2101458-s006.xlsx-S_Table_8_1_TCGA-Unnamed_1531
Caption: Supporting Table 8.1  Click here for additional data file
Genes (7): CNKSR1, HECTD1, MTRF1L, RAB11B, SCARA3, SLC25A5, SNRPF

Column: ADVS-8-2101458-s006.xlsx-S_Table_8_1_TCGA-Unnamed_1532
Caption: Supporting Table 8.1  Click here for additional data file
Genes (7): CASKIN2, LYPLAL1, PADI1, RPL18A, SERAC1, SLC25A46, ZNF703

Column: ADVS-8-2101458-s006.xlsx-S_Table_8_1_TCGA-Unnamed_1533
Caption: Supporting Table 8.1  Click here for additional data file
Genes (7): DHFR, DRC1, DYNLT1, LETM2, PHLDB2, PNISR, PPIH

Column: ADVS-8-2101458-s006.xlsx-S_Table_8_1_TCGA-Unnamed_1534
Caption: Supporting Table 8.1  Click here for additional data file
Genes (7): ADAM18, ADH1B, LGALS9, SLC4A3, SLC6A7, SUMO3, TAGAP

Column: ADVS-8-2101458-s006.xlsx-S_Table_8_1_TCGA-Unnamed_1535
Caption: Supporting Table 8.1  Click here for additional data file
Genes (7): BTC, IDO1, NDE1, NPTXR, P4HTM, PTDSS1, SOD2

Column: ADVS-8-2101458-s006.xlsx-S_Table_8_1_TCGA-Unnamed_1536
Caption: Supporting Table 8.1  Click here for additional data file
Genes (6): BCAS2, CILK1, IDO2, LDLR, THRAP3, TSNAXIP1

Column: ADVS-8-2101458-s006.xlsx-S_Table_8_1_TCGA-Unnamed_1537
Caption: Supporting Table 8.1  Click here for additional data file
Genes (6): LFNG, NCAPD2, PRPF31, SNTG1, TENT4A, TRA2B

Column: ADVS-8-2101458-s006.xlsx-S_Table_8_1_TCGA-Unnamed_1538
Caption: Supporting Table 8.1  Click here for additional data file
Genes (6): ARF3, ECE2, RP1, RSPH10B, SEMA3F, TRUB2

Column: ADVS-8-2101458-s006.xlsx-S_Table_8_1_TCGA-Unnamed_1539
Caption: Supporting Table 8.1  Click here for additional data file
Genes (7): C1GALT1, DTX3, KLK11, MED1, SLC61A1, TMEM68, UTP18

Column: ADVS-8-2101458-s006.xlsx-S_Table_8_1_TCGA-Unnamed_1540
Caption: Supporting Table 8.1  Click here for additional data file
Genes (7): BACC1, CHD7, CHEK1, EPCIP, GCHFR, GLCCI1, XRCC5

Column: ADVS-8-2101458-s006.xlsx-S_Table_8_1_TCGA-Unnamed_1541
Caption: Supporting Table 8.1  Click here for additional data file
Genes (7): ABCC6, AXIN1, COMP, EIF2AK2, HDAC9, MBD2, RRS1

Column: ADVS-8-2101458-s006.xlsx-S_Table_8_1_TCGA-Unnamed_1542
Caption: Supporting Table 8.1  Click here for additional data file
Genes (6): EIF1AX, FBXO11, GPNMB, GTPBP8, MRPL34, PREX2

Column: ADVS-8-2101458-s006.xlsx-S_Table_8_1_TCGA-Unnamed_1543
Caption: Supporting Table 8.1  Click here for additional data file
Genes (7): CLDN15, IGF2BP3, IRF7, KLHDC9, NOP16, POP1, PPP4R3A

Column: ADVS-8-2101458-s006.xlsx-S_Table_8_1_TCGA-Unnamed_1544
Caption: Supporting Table 8.1  Click here for additional data file
Genes (6): CTHRC1, DNAJB12, GTF2H1, PHEX, SHC1, UMPS

Column: ADVS-8-2101458-s006.xlsx-S_Table_8_1_TCGA-Unnamed_1545
Caption: Supporting Table 8.1  Click here for additional data file
Genes (7): AOPEP, ARPC4, FERRY3, IL13RA1, PKHD1L1, TAX1BP1, TBC1D9

Column: ADVS-8-2101458-s006.xlsx-S_Table_8_1_TCGA-Unnamed_1546
Caption: Supporting Table 8.1  Click here for additional data file
Genes (7): ANKIB1, COL14A1, CREB5, ERI3, RALGAPB, STIMATE, TREX1

Column: ADVS-8-2101458-s006.xlsx-S_Table_8_1_TCGA-Unnamed_1547
Caption: Supporting Table 8.1  Click here for additional data file
Genes (6): AVL9, FNDC4, GML, ITGA7, KIAA2013, TACR3

Column: ADVS-8-2101458-s006.xlsx-S_Table_8_1_TCGA-Unnamed_1548
Caption: Supporting Table 8.1  Click here for additional data file
Genes (7): BMPER, DTNA, DUOX1, PLD1, POLE2, TGFBI, TIGD5

Column: ADVS-8-2101458-s006.xlsx-S_Table_8_1_TCGA-Unnamed_1549
Caption: Supporting Table 8.1  Click here for additional data file
Genes (6): CD84, FOXD1, HRK, MAPK15, NMI, ZNF706

Column: ADVS-8-2101458-s006.xlsx-S_Table_8_1_TCGA-Unnamed_1550
Caption: Supporting Table 8.1  Click here for additional data file
Genes (7): CDK13, GAB1, GPT, OPHN1, PAK2, PLA2G5, RAN

Column: ADVS-8-2101458-s006.xlsx-S_Table_8_1_TCGA-Unnamed_1551
Caption: Supporting Table 8.1  Click here for additional data file
Genes (6): C7, GRAMD4, METTL22, MPHOSPH10, SEC14L4, ZNF517

Column: ADVS-8-2101458-s006.xlsx-S_Table_8_1_TCGA-Unnamed_1552
Caption: Supporting Table 8.1  Click here for additional data file
Genes (5): RNASEH1, SSR1, TAF5, USP51, ZFHX4

Column: ADVS-8-2101458-s006.xlsx-S_Table_8_1_TCGA-Unnamed_1553
Caption: Supporting Table 8.1  Click here for additional data file
Genes (7): CBFB, CNPPD1, EFNA5, IKZF1, PRAG1, RAB13, RUNX1

Column: ADVS-8-2101458-s006.xlsx-S_Table_8_1_TCGA-Unnamed_1554
Caption: Supporting Table 8.1  Click here for additional data file
Genes (6): BUB1B, CFAP46, CIB1, DEFB109B, DNAJC4, TMLHE

Column: ADVS-8-2101458-s006.xlsx-S_Table_8_1_TCGA-Unnamed_1555
Caption: Supporting Table 8.1  Click here for additional data file
Genes (6): CD1C, DPYSL2, LONRF1, SAAL1, SAXO6, ZNF679

Column: ADVS-8-2101458-s006.xlsx-S_Table_8_1_TCGA-Unnamed_1556
Caption: Supporting Table 8.1  Click here for additional data file
Genes (6): ABCA8, C15orf40, EFNB1, FOXN3, MSR1, RNF13

Column: ADVS-8-2101458-s006.xlsx-S_Table_8_1_TCGA-Unnamed_1557
Caption: Supporting Table 8.1  Click here for additional data file
Genes (7): ARHGAP17, C1QTNF12, CD48, FBLN1, FGF20, GTF2IRD1, LRRC4

Column: ADVS-8-2101458-s006.xlsx-S_Table_8_1_TCGA-Unnamed_1558
Caption: Supporting Table 8.1  Click here for additional data file
Genes (7): CASTOR2, DIP2A, FFAR2, HR, KLRB1, PAX5, WDFY3

Column: ADVS-8-2101458-s006.xlsx-S_Table_8_1_TCGA-Unnamed_1559
Caption: Supporting Table 8.1  Click here for additional data file
Genes (7): CACNA1G, CCDC146, EEF1AKMT1, FARSA, MRAP2, PHYHIP, VPS4B

Column: ADVS-8-2101458-s006.xlsx-S_Table_8_1_TCGA-Unnamed_1560
Caption: Supporting Table 8.1  Click here for additional data file
Genes (7): LRRC8C, PEBP4, RPL31, RSBN1L, TPT1, TRA2A, TUBA4A

Column: ADVS-8-2101458-s006.xlsx-S_Table_8_1_TCGA-Unnamed_1561
Caption: Supporting Table 8.1  Click here for additional data file
Genes (6): EBF2, FBXO21, FMO2, GNAI1, PSMC4, UBE2L3

Column: ADVS-8-2101458-s006.xlsx-S_Table_8_1_TCGA-Unnamed_1562
Caption: Supporting Table 8.1  Click here for additional data file
Genes (7): ADH6, AKAP9, CACFD1, FADS1, PCGF1, TEX15, TUBGCP4

Column: ADVS-8-2101458-s006.xlsx-S_Table_8_1_TCGA-Unnamed_1563
Caption: Supporting Table 8.1  Click here for additional data file
Genes (6): EYA4, KLK13, PURG, SERTAD3, TBC1D9B, VPS50

Column: ADVS-8-2101458-s006.xlsx-S_Table_8_1_TCGA-Unnamed_1564
Caption: Supporting Table 8.1  Click here for additional data file
Genes (7): CCL23, CUL4A, ELANE, MKS1, NKX6-3, VPS72, ZNF655

Column: ADVS-8-2101458-s006.xlsx-S_Table_8_1_TCGA-Unnamed_1565
Caption: Supporting Table 8.1  Click here for additional data file
Genes (7): ANK1, DIDO1, INAVA, NCOR1, NUP214, STAG3, XPO6

Column: ADVS-8-2101458-s006.xlsx-S_Table_8_1_TCGA-Unnamed_1566
Caption: Supporting Table 8.1  Click here for additional data file
Genes (7): AGFG2, DKK4, GTF2H1, NEURL4, PGAP6, RABGAP1L, S100A8

Column: ADVS-8-2101458-s006.xlsx-S_Table_8_1_TCGA-Unnamed_1567
Caption: Supporting Table 8.1  Click here for additional data file
Genes (6): ARPC2, COL3A1, MOSPD3, PRDM14, RXRG, WDFY2

Column: ADVS-8-2101458-s006.xlsx-S_Table_8_1_TCGA-Unnamed_1568
Caption: Supporting Table 8.1  Click here for additional data file
Genes (7): ADSS2, EYA1, HBP1, PARL, SELL, SPCS3, TTC22

Column: ADVS-8-2101458-s006.xlsx-S_Table_8_1_TCGA-Unnamed_1569
Caption: Supporting Table 8.1  Click here for additional data file
Genes (7): ATG2B, GJB1, LSMEM1, MID1IP1, PMP2, RNH1, SLC16A1

Column: ADVS-8-2101458-s006.xlsx-S_Table_8_1_TCGA-Unnamed_1570
Caption: Supporting Table 8.1  Click here for additional data file
Genes (7): ADNP2, CNGB3, COA5, CTRL, GARIN1B, SCGB1A1, ZNF736

Column: ADVS-8-2101458-s006.xlsx-S_Table_8_1_TCGA-Unnamed_1571
Caption: Supporting Table 8.1  Click here for additional data file
Genes (7): AKR1B10, GPX3, NSL1, OSGIN2, RASAL1, RPL3, STMN1

Column: ADVS-8-2101458-s006.xlsx-S_Table_8_1_TCGA-Unnamed_1572
Caption: Supporting Table 8.1  Click here for additional data file
Genes (6): ADIRF, ATP8B1, COASY, FANCA, SCD, TAS2R3

Column: ADVS-8-2101458-s006.xlsx-S_Table_8_1_TCGA-Unnamed_1573
Caption: Supporting Table 8.1  Click here for additional data file
Genes (7): ASXL3, EWSR1, KCNV1, STAT6, TAS2R4, UBE2V1, USP34

Column: ADVS-8-2101458-s006.xlsx-S_Table_8_1_TCGA-Unnamed_1574
Caption: Supporting Table 8.1  Click here for additional data file
Genes (7): ARHGEF37, ARID1A, CTAGE6, CYCS, CYP51A1, KMT2C, SNTB1

Column: ADVS-8-2101458-s006.xlsx-S_Table_8_1_TCGA-Unnamed_1575
Caption: Supporting Table 8.1  Click here for additional data file
Genes (6): CYB561D2, HSPBAP1, IARS2, NOLC1, OC90, TGFB1

Column: ADVS-8-2101458-s006.xlsx-S_Table_8_1_TCGA-Unnamed_1576
Caption: Supporting Table 8.1  Click here for additional data file
Genes (7): BBX, CNTNAP2, COL22A1, FNBP1, LRRC27, MS4A2, ZDHHC11

Column: ADVS-8-2101458-s006.xlsx-S_Table_8_1_TCGA-Unnamed_1577
Caption: Supporting Table 8.1  Click here for additional data file
Genes (7): DMRT2, GIMAP4, H1-10, HAT1, NDC80, PMF1, REPIN1

Column: ADVS-8-2101458-s006.xlsx-S_Table_8_1_TCGA-Unnamed_1578
Caption: Supporting Table 8.1  Click here for additional data file
Genes (7): ABCC1, ELSPBP1, MORN3, PDGFA, PEX5, TPD52L3, ZNF212

Column: ADVS-8-2101458-s006.xlsx-S_Table_8_1_TCGA-Unnamed_1579
Caption: Supporting Table 8.1  Click here for additional data file
Genes (7): ADAMTSL1, B3GNT6, NFKB1, PHYKPL, SRGN, TIPRL, ZNF12

Column: ADVS-8-2101458-s006.xlsx-S_Table_8_1_TCGA-Unnamed_1580
Caption: Supporting Table 8.1  Click here for additional data file
Genes (7): ARHGAP11A, DUSP1, EPRS1, GAB1, MTAP, RPL36A, SELENOS

Column: ADVS-8-2101458-s006.xlsx-S_Table_8_1_TCGA-Unnamed_1581
Caption: Supporting Table 8.1  Click here for additional data file
Genes (7): AHCTF1, ANKMY2, AP3B1, DNAJB5, RPS17, SEC11A, SLC27A1

Column: ADVS-8-2101458-s006.xlsx-S_Table_8_1_TCGA-Unnamed_1582
Caption: Supporting Table 8.1  Click here for additional data file
Genes (7): AGR2, DENND11, DIAPH2, GAB2, TESK1, UBE2C, ZNF445

Column: ADVS-8-2101458-s006.xlsx-S_Table_8_1_TCGA-Unnamed_1583
Caption: Supporting Table 8.1  Click here for additional data file
Genes (5): CHAC2, ITPK1, MSL3, SLC2A1, TMEM8B

Column: ADVS-8-2101458-s006.xlsx-S_Table_8_1_TCGA-Unnamed_1584
Caption: Supporting Table 8.1  Click here for additional data file
Genes (7): CCNI, GLIPR2, HOXA2, PLEKHF2, PRMT8, PTBP1, RAB27B

Column: ADVS-8-2101458-s006.xlsx-S_Table_8_1_TCGA-Unnamed_1585
Caption: Supporting Table 8.1  Click here for additional data file
Genes (6): CDKL2, FRMPD1, HOXA4, PDSS1, TNFRSF11B, TXNDC12

Column: ADVS-8-2101458-s006.xlsx-S_Table_8_1_TCGA-Unnamed_1586
Caption: Supporting Table 8.1  Click here for additional data file
Genes (7): AEBP2, HOXA5, MSMB, MYBL2, OGG1, RASGRP3, SPATA31A7

Column: ADVS-8-2101458-s006.xlsx-S_Table_8_1_TCGA-Unnamed_1587
Caption: Supporting Table 8.1  Click here for additional data file
Genes (7): GCNT1, ITPR1, MAFF, MR1, NOD1, RPUSD4, ZCWPW1

Column: ADVS-8-2101458-s006.xlsx-S_Table_8_1_TCGA-Unnamed_1588
Caption: Supporting Table 8.1  Click here for additional data file
Genes (7): NUDCD3, NXNL2, PILRA, POLA1, PSMB2, RGS19, ZNF677

Column: ADVS-8-2101458-s006.xlsx-S_Table_8_1_TCGA-Unnamed_1589
Caption: Supporting Table 8.1  Click here for additional data file
Genes (6): CARD19, HMGCR, LARGE1, NEIL1, RSF1, SH2B3

Column: ADVS-8-2101458-s006.xlsx-S_Table_8_1_TCGA-Unnamed_1590
Caption: Supporting Table 8.1  Click here for additional data file
Genes (6): ARPC3, ATXN10, CGGBP1, IGFBP3, PLIN3, PRKCZ

Column: ADVS-8-2101458-s006.xlsx-S_Table_8_1_TCGA-Unnamed_1591
Caption: Supporting Table 8.1  Click here for additional data file
Genes (7): LILRA5, LYPD6B, MAP3K4, MYG1, OR13F1, TNS3, UHRF1

Column: ADVS-8-2101458-s006.xlsx-S_Table_8_1_TCGA-Unnamed_1592
Caption: Supporting Table 8.1  Click here for additional data file
Genes (6): ANAPC4, F2RL3, H2AJ, TMEM38B, TRIO, WDR45

Column: ADVS-8-2101458-s006.xlsx-S_Table_8_1_TCGA-Unnamed_1593
Caption: Supporting Table 8.1  Click here for additional data file
Genes (7): DUSP26, ERV3-1, HNRNPU, HSDL2, IGFBP5, TLL1, ZFP36L2

Column: ADVS-8-2101458-s006.xlsx-S_Table_8_1_TCGA-Unnamed_1594
Caption: Supporting Table 8.1  Click here for additional data file
Genes (7): AP3D1, BCL7B, BSPRY, IPO5, RUNDC3B, ST3GAL4, ZFAND2A

Column: ADVS-8-2101458-s006.xlsx-S_Table_8_1_TCGA-Unnamed_1595
Caption: Supporting Table 8.1  Click here for additional data file
Genes (7): ANKH, ATP10D, CLDN3, POLDIP2, PWP2, TMEM61, ZNF618

Column: ADVS-8-2101458-s006.xlsx-S_Table_8_1_TCGA-Unnamed_1596
Caption: Supporting Table 8.1  Click here for additional data file
Genes (7): ANTXR2, COL27A1, FBXO15, GSAP, MUC1, THOC2, UCHL3

Column: ADVS-8-2101458-s006.xlsx-S_Table_8_1_TCGA-Unnamed_1597
Caption: Supporting Table 8.1  Click here for additional data file
Genes (7): ATP1B3, CAV2, HIPK2, METRNL, ORM1, SEMA3E, TMEM126A

Column: ADVS-8-2101458-s006.xlsx-S_Table_8_1_TCGA-Unnamed_1598
Caption: Supporting Table 8.1  Click here for additional data file
Genes (5): BCAT2, DNAH10, DSCC1, IL12RB1, PAFAH1B3

Column: ADVS-8-2101458-s006.xlsx-S_Table_8_1_TCGA-Unnamed_1599
Caption: Supporting Table 8.1  Click here for additional data file
Genes (7): CDK6, HK2, PER2, PHF20, PPP3CC, TLR4, ZNF839

Column: ADVS-8-2101458-s006.xlsx-S_Table_8_1_TCGA-Unnamed_1600
Caption: Supporting Table 8.1  Click here for additional data file
Genes (7): AARSD1, MAOB, PDIA6, PDK4, PTGS1, RAD51AP1, SYNM

Column: ADVS-8-2101458-s006.xlsx-S_Table_8_1_TCGA-Unnamed_1601
Caption: Supporting Table 8.1  Click here for additional data file
Genes (7): CCDC39, CYP3A5, GPATCH4, MFAP1, OR1L3, OXSR1, WNT5A

Column: ADVS-8-2101458-s006.xlsx-S_Table_8_1_TCGA-Unnamed_1602
Caption: Supporting Table 8.1  Click here for additional data file
Genes (6): CNOT3, CRB2, GIGYF1, LNPK, SPAG7, TNFRSF9

Column: ADVS-8-2101458-s006.xlsx-S_Table_8_1_TCGA-Unnamed_1603
Caption: Supporting Table 8.1  Click here for additional data file
Genes (7): ADGRD2, BTBD6, CDT1, CLDN15, NSMCE2, SELENOH, SNTA1

Column: ADVS-8-2101458-s006.xlsx-S_Table_8_1_TCGA-Unnamed_1604
Caption: Supporting Table 8.1  Click here for additional data file
Genes (7): COQ8A, CSNK2A2, DDX18, FPGS, KMT5B, RASA4, TEKT1

Column: ADVS-8-2101458-s006.xlsx-S_Table_8_1_TCGA-Unnamed_1605
Caption: Supporting Table 8.1  Click here for additional data file
Genes (7): C3orf18, CTU2, HLTF, HSD3B7, NAPEPLD, SLC27A4, WNT9A

Column: ADVS-8-2101458-s006.xlsx-S_Table_8_1_TCGA-Unnamed_1606
Caption: Supporting Table 8.1  Click here for additional data file
Genes (7): CHM, CSK, FMO5, NRL, PRRX2, SOCS7, TMEM168

Column: ADVS-8-2101458-s006.xlsx-S_Table_8_1_TCGA-Unnamed_1607
Caption: Supporting Table 8.1  Click here for additional data file
Genes (7): CDK2, HYDIN, ITIH4, PPP1CC, PUM2, SAMTOR, TOR1B

Column: ADVS-8-2101458-s006.xlsx-S_Table_8_1_TCGA-Unnamed_1608
Caption: Supporting Table 8.1  Click here for additional data file
Genes (7): GPR37, IL22RA1, PTPA, RAB22A, RPL12, SLC30A6, SPACA9

Column: ADVS-8-2101458-s006.xlsx-S_Table_8_1_TCGA-Unnamed_1609
Caption: Supporting Table 8.1  Click here for additional data file
Genes (7): DAPK3, FAM133B, GCC1, LYL1, OLFM1, POLR1B, RPP40

Column: ADVS-8-2101458-s006.xlsx-S_Table_8_1_TCGA-Unnamed_1610
Caption: Supporting Table 8.1  Click here for additional data file
Genes (7): GATB, KDM7A, KLF2, LPCAT1, OBP2A, PRP4K, STK24

Column: ADVS-8-2101458-s006.xlsx-S_Table_8_1_TCGA-Unnamed_1611
Caption: Supporting Table 8.1  Click here for additional data file
Genes (5): GLB1L, LCN9, RAD23B, SOX9, TFAP4

Column: ADVS-8-2101458-s006.xlsx-S_Table_8_1_TCGA-Unnamed_1612
Caption: Supporting Table 8.1  Click here for additional data file
Genes (7): AJM1, DUOX2, ERBB4, NOTCH2, OR2A7, PMAIP1, TPK1

Column: ADVS-8-2101458-s006.xlsx-S_Table_8_1_TCGA-Unnamed_1613
Caption: Supporting Table 8.1  Click here for additional data file
Genes (7): ASB7, DNA2, LCN12, MROH8, NME4, RGCC, SMARCD3

Column: ADVS-8-2101458-s006.xlsx-S_Table_8_1_TCGA-Unnamed_1614
Caption: Supporting Table 8.1  Click here for additional data file
Genes (7): ATP6V0A4, CASK, CYSRT1, IGSF6, MAST2, MYO1A, ZNF596

Column: ADVS-8-2101458-s006.xlsx-S_Table_8_1_TCGA-Unnamed_1615
Caption: Supporting Table 8.1  Click here for additional data file
Genes (5): HNRNPU, MACROD1, MYOM2, PRPF31, WDR26

Column: ADVS-8-2101458-s006.xlsx-S_Table_8_1_TCGA-Unnamed_1616
Caption: Supporting Table 8.1  Click here for additional data file
Genes (7): ASIC1, CDCA7, GMCL1, IFNW1, MSRA, POU6F1, TRIP4

Column: ADVS-8-2101458-s006.xlsx-S_Table_8_1_TCGA-Unnamed_1617
Caption: Supporting Table 8.1  Click here for additional data file
Genes (6): CHEK1, FBXL8, GOSR1, IFITM1, LCP1, MTMR9

Column: ADVS-8-2101458-s006.xlsx-S_Table_8_1_TCGA-Unnamed_1618
Caption: Supporting Table 8.1  Click here for additional data file
Genes (6): CUL2, DEFB135, HIBCH, NUP160, RAB17, TUSC1

Column: ADVS-8-2101458-s006.xlsx-S_Table_8_1_TCGA-Unnamed_1619
Caption: Supporting Table 8.1  Click here for additional data file
Genes (6): ATOSB, CSNK1G3, ELOVL6, HAT1, RRAGC, SLC27A4

Column: ADVS-8-2101458-s006.xlsx-S_Table_8_1_TCGA-Unnamed_1620
Caption: Supporting Table 8.1  Click here for additional data file
Genes (6): DNAJA2, G6PC2, GTF2F2, PCM1, TAF1D, TMEM40

Column: ADVS-8-2101458-s006.xlsx-S_Table_8_1_TCGA-Unnamed_1621
Caption: Supporting Table 8.1  Click here for additional data file
Genes (7): ALDH1A1, APOC4, BMP1, PIK3IP1, TGFB1, TTI2, ZNF106

Column: ADVS-8-2101458-s006.xlsx-S_Table_8_1_TCGA-Unnamed_1622
Caption: Supporting Table 8.1  Click here for additional data file
Genes (7): CYP4B1, FGF8, IFIT5, POLR3D, RIMOC1, TRPM6, ZDHHC13

Column: ADVS-8-2101458-s006.xlsx-S_Table_8_1_TCGA-Unnamed_1623
Caption: Supporting Table 8.1  Click here for additional data file
Genes (7): ADGRL4, ATRX, CARNMT1, ELK1, KHDC1L, PPP3CC, TPX2

Column: ADVS-8-2101458-s006.xlsx-S_Table_8_1_TCGA-Unnamed_1624
Caption: Supporting Table 8.1  Click here for additional data file
Genes (7): BUD31, EIF1AX, MYCT1, SIRT2, SLC25A37, SLC28A3, ZBTB20

Column: ADVS-8-2101458-s006.xlsx-S_Table_8_1_TCGA-Unnamed_1625
Caption: Supporting Table 8.1  Click here for additional data file
Genes (7): BNIP3L, DAZAP1, HDDC2, JADE1, LPL, SPATA31C1, ZSWIM6

Column: ADVS-8-2101458-s006.xlsx-S_Table_8_1_TCGA-Unnamed_1626
Caption: Supporting Table 8.1  Click here for additional data file
Genes (7): AP3S1, ASPN, HMBOX1, HOATZ, NOP2, PHOX2B, PPIL4

Column: ADVS-8-2101458-s006.xlsx-S_Table_8_1_TCGA-Unnamed_1627
Caption: Supporting Table 8.1  Click here for additional data file
Genes (7): BAP1, EFHD2, ERCC6L2, HEMGN, IL6, RBPMS, SMC5

Column: ADVS-8-2101458-s006.xlsx-S_Table_8_1_TCGA-Unnamed_1628
Caption: Supporting Table 8.1  Click here for additional data file
Genes (7): ACAA1, ARHGAP39, CORO2A, EZH1, PLEKHA2, SMC3, ZNF236

Column: ADVS-8-2101458-s006.xlsx-S_Table_8_1_TCGA-Unnamed_1629
Caption: Supporting Table 8.1  Click here for additional data file
Genes (7): CDH4, HTRA4, NFKB1, NUP50, PPP3R2, RGS22, ZDHHC6

Column: ADVS-8-2101458-s006.xlsx-S_Table_8_1_TCGA-Unnamed_1630
Caption: Supporting Table 8.1  Click here for additional data file
Genes (7): ADAM32, ATP5MJ, CELF1, GPRC5B, SLC39A11, SPAG8, TXNDC8

Column: ADVS-8-2101458-s006.xlsx-S_Table_8_1_TCGA-Unnamed_1631
Caption: Supporting Table 8.1  Click here for additional data file
Genes (7): EVPL, HLA-DOA, NREP, OR2K2, POLB, POLR3K, PRKAR2A

Column: ADVS-8-2101458-s006.xlsx-S_Table_8_1_TCGA-Unnamed_1632
Caption: Supporting Table 8.1  Click here for additional data file
Genes (5): FUT3, IFNAR2, PSMB8, SMIM19, TUBGCP4

Column: ADVS-8-2101458-s006.xlsx-S_Table_8_1_TCGA-Unnamed_1633
Caption: Supporting Table 8.1  Click here for additional data file
Genes (7): COL4A3, HNRNPK, IDH3A, OR1N1, RASSF1, RGS20, SPG7
